Paper: PMC6132560
Gene lists read by software from the paper's tables and supplementary files (Rummagene). Names were converted to human gene symbols, whatever the organism studied; row order is not kept.

Column: 10354_2018_Article_640.nxml--Unnamed_0
Caption: They all have either signaling functions or redox functions for specialized biochemical reactions. Table **1**  Overview of the seven human NADPH oxidasesNOX1NOX2NOX3NOX4NOX5DUOX1DUOX2
Genes (7): CYBB, NOX1, DUOX1, NOX3, DUOX2, NOX5, NOX4
